Paper: PMC8222834
Source: Rummagene, which extracts columns of genes from supplementary tables. Genes are given as human symbols even where the study used another organism, and not in the table's order.

Column: MGG3-9-e1689-s001.xls-Suppl_Table_1-Supplementary_Table_1_The_list_of_the_gene_for_target_panel_sequencing
Caption: 18 X‐linked genes, and 26 candidate risk genes were chosen for sequencing (see Table **S1**)  Table S1‐6  Click here for additional data file
Genes (153): ADGRG1, ADGRV1, ADSL, ALDH7A1, ALG13, ARG1, ARHGEF15, ARHGEF9, ARX, ASAH1, ATP13A4, ATP1A2, ATP1A3, ATP6AP2, ATP7A, BRAF, BSN, CACNA1A, CACNA1H, CACNB4, CASK, CDH13, CDH9, CDKL5, CHD2, CHRNA2, CHRNA4, CHRNA7, CHRNB2, CLCN2, CLCN4, CLN3, CLN5, CLN6, CLN8, CNTN5, CNTNAP2, COX6B1, CSTB, CTNNA3, CTSD, CYB5R3, DBH, DCX, DEPDC5, DGKD, DHFR, DIAPH3, DNAJC6, DNM1, DOCK7, EEF1A2, EFHC1, ELP4, EPHB2, ERBB4, FASN, FLNA, FOLR1, FOXG1, FOXP2, GABBR2, GABRA1, GABRA6, GABRB2, GABRB3, GABRD, GABRG2, GLB1, GLRA1, GRIN1, GRIN2A, GRIN2B, HAX1, HDAC4, HEXA, HEXB, HNRNPH1, HNRNPU, IQSEC2, KCNB1, KCNH5, KCNMA1, KCNQ2, KCNQ3, KCNT1, LGI1, LIAS, MAGI2, MAPK10, MBD5, MDGA2, ME2, MECP2, MEF2C, MFSD8, MTHFR, MTOR, NDE1, NEDD4L, NID2, NRXN1, PAFAH1B1, PCDH19, PDHA1, PIGA, PIGV, PLCB1, PNKD, PNKP, PNPO, POLG, PPT1, PROC, PRRT2, RBFOX1, RBFOX2, RBFOX3, RELN, RYR3, SCN1A, SCN1B, SCN2A, SCN8A, SHANK3, SLC13A5, SLC19A3, SLC1A3, SLC25A22, SLC2A1, SLC35A2, SLC46A1, SLC9A6, SPTAN1, SRPX2, ST3GAL2, ST3GAL5, STRADA, STXBP1, SYNGAP1, SYNJ1, SZT2, TBC1D24, TCF4, TNK2, TPP1, TSC1, TSC2, TUBA1A, UBE3A, VRK2, WDR45, ZEB2
